Paper: PMC12710661
Source: Rummagene, which extracts columns of genes from supplementary tables. Genes are given as human symbols even where the study used another organism, and not in the table's order.

Column: Table1.xlsx-Sheet1-Marker
Genes (14): ITGB3, KIT, VCAM1, ITGA2B, PTPRC, CD9, CD19, CD69, CD44, CD63, SELL, CD4, CCR3, GP5
